Source: Rummagene, which extracts columns of genes from supplementary tables. Genes are given as human symbols even where the study used another organism, and not in the table's order.

Genes (5): GAPDH, MMP9, JUN, MMP2, MMP3
Column: FSN3-12-10605-s001.docx-2-Name

Paper: PMC11666967
